Paper: PMC8789807
Source: Rummagene, which extracts columns of genes from supplementary tables. Genes are given as human symbols even where the study used another organism, and not in the table's order.

Column: 41598_2021_Article_4576.nxml--Genes
Caption: miRNAs and their target genes was identified using our GWAS results of AESD (Table **3**)  Candidate miRNA-target gene pairs associated with AESDTNFRSF19GINS3SCNM1ASB4CLDN8KCNIP1KLHL20
Genes (7): GINS3, TNFRSF19, KCNIP1, CLDN8, SCNM1, ASB4, KLHL20
